Paper: PMC6219444
Gene lists read by software from the paper's tables and supplementary files (Rummagene). Names were converted to human gene symbols, whatever the organism studied; row order is not kept.

Column: mmc1.docx-1-Antibody
Caption: Supplementary Data 1
Genes (5): CD27, CD44, CD8A, IL7R, SELL
